Paper: PMC10627614
Source: Rummagene, which extracts columns of genes from supplementary tables. Genes are given as human symbols even where the study used another organism, and not in the table's order.

Column: medi-102-e34683-s002.xlsx-COVID-19_complicated_with_DM_ta-ACE2
Genes (163): ACE, ACE2, ADAMTS13, AFP, AGT, AGTR1, AGTR2, AHR, AKT1, ALB, ALOX5, APOC2, APOE, AR, AVP, AVPR1B, B2M, BCL2, BMAL1, CALCA, CANX, CAV1, CCL2, CCL3, CCL5, CCR5, CCR6, CD14, CD4, CD8A, CEP290, CFTR, CNBP, CREBBP, CRP, CSF2, CSF3, CTLA4, CTNNB1, CTSB, CXCL1, CXCL10, CXCL8, CXCR6, CYP3A4, DPP4, EGFR, EIF2S3, ELANE, EPO, F2, F3, F5, FAS, FASN, FBN1, FCGR2A, FCGR3B, FGFR1, FOXP3, FURIN, GANAB, GC, GJA1, GPT, GSK3B, H2AC18, HAVCR1, HIF1A, HLA-A, HLA-B, HLA-C, HLA-DRB1, HLA-G, HMGB1, HMOX1, HSP90AA1, HSPA5, HSPA8, IFIH1, IFNB1, IFNG, IGF1, IGFBP3, IKBKB, IL10, IL13, IL17A, IL18, IL1B, IL2, IL2RA, IL4, IL6, INS, IRAK1, JAK2, JUN, KNG1, KRAS, LCN2, LDHA, LDLR, LGALS3, LZTFL1, MAPK1, MBL2, MET, MMP1, MMP3, MTHFR, MTOR, MYD88, NDUFAF2, NFE2L2, NFKB1, NFKBIA, NLRP3, NOD2, NOS3, NPPB, NR3C1, NRP1, OAS1, PDCD1, PLG, PRKG1, PRL, PSMA6, REN, RHEB, S100A8, S100A9, SCARB1, SERPINA1, SERPINA3, SERPINC1, SERPINE1, SLC19A1, SLC19A2, SMAD3, SPP1, STAT1, STAT3, TGFB1, TGFB2, TLR2, TLR3, TLR4, TLR8, TLR9, TNF, TNFRSF1A, TNFRSF1B, TNNI3, TNNT2, TP53, TRAF6, TYK2, VDR, VEGFA, VPS33B, VWF

Column: medi-102-e34683-s001.xlsx-Sheet1-Gene_name
Genes (262): ABAT, ABCC1, ABCG2, ACACA, ACE2, ACHE, ACP3, ADH1C, ADIPOQ, ADRA1A, ADRA1B, ADRA2A, ADRA2C, ADRB1, ADRB2, AGTR1, AHR, AHSA1, AKR1C1, AKR1C3, AKT1, ALOX12, ALOX5, APOB, APOD, AR, ATP5F1B, BAD, BAX, BBC3, BCL2, BCL2L1, BIRC5, CA2, CACNA2D1, CASP3, CASP8, CASP9, CAT, CAV1, CCL2, CCNA2, CCNB1, CCND1, CD40LG, CDK4, CDK7, CDKN1B, CDKN2A, CDKN2AIP, CES1, CHEK1, CHEK2, CHRM1, CHRM2, CHRM3, CHRM4, CHRM5, CHRNA2, CHRNA7, CHUK, CLDN4, COL1A1, COL2A1, CRP, CTRB1, CTSD, CXCL10, CXCL11, CXCL2, CXCL8, CYCS, CYP19A1, CYP1A1, CYP1A2, CYP1B1, CYP2C9, CYP3A4, DCAF5, DIO1, DPP4, DRD1, DRD5, DUOX2, E2F1, E2F2, EGF, EGFR, EGLN1, EIF6, ELK1, ERBB3, ESR1, ESR2, F10, F2, F2RL2, F3, F7, FABP5, FAS, FASLG, FASN, FOS, FOSL1, FOSL2, GABRA1, GABRA2, GABRA3, GABRA5, GABRA6, GJA1, GOT1, GRIA2, GSK3B, GSR, GSTM1, GSTM2, GSTP1, HAS2, HERC5, HIF1A, HK2, HMGCR, HMOX1, HSD3B1, HSD3B2, HSF1, HSPA5, HSPB1, HTR2A, HTR2C, ICAM1, IFNB1, IFNG, IGF2, IGFBP3, IKBKB, IKBKG, IL10, IL1A, IL1B, IL2, IL4, IL6, INSR, IRF1, ITGB5, JAK3, JUN, KCNH2, KCNMA1, KDR, LDLR, LEPR, LTA4H, MAOA, MAOB, MAP2, MAP3K9, MAPK1, MAPK10, MAPK14, MAPK3, MAPK8, MCL1, MGAM, MMP1, MMP2, MMP3, MMP9, MPO, MT-ND6, MTTP, MYC, NCF1, NCOA1, NCOA2, NFATC1, NFE2L2, NKX3-1, NOS2, NOS3, NOX5, NPEPPS, NQO1, NR1I2, NR1I3, NR3C2, ODC1, OLR1, OPRM1, PARP1, PCOLCE, PDE10A, PDE3A, PDGFA, PGP, PGR, PIK3CG, PIM1, PKIA, PLAT, PLAU, PLB1, PLIN2, PON1, POR, PPARA, PPARD, PPARG, PPP3CA, PRKACA, PRKCA, PRKCB, PRKCD, PRSS1, PSMD3, PTEN, PTGER3, PTGS1, PTGS2, PTPN1, PYGM, RAF1, RASA1, RASSF1, RB1, RELA, RUNX1T1, RXRA, RXRB, SCN5A, SELE, SELPLG, SERPINE1, SIRT1, SLC2A4, SLC6A3, SLC6A4, SLPI, SOAT1, SOAT2, SOD1, SPP1, SREBF1, STAT1, STAT3, SULT1E1, TDRD7, TEP1, TGFB1, THBD, TIMP2, TNF, TOP1, TOP2A, TP53, UGT1A1, VCAM1, VEGFA, XDH
